Paper: PMC11370363
Source: Rummagene, which extracts columns of genes from supplementary tables. Genes are given as human symbols even where the study used another organism, and not in the table's order.

Column: media-12.xlsx-CITE-Seq_10MT-Table_S2_List_of_TotalSeq-C_antibodies_used_in_this_study
Genes (28): ITGA1, CD69, CCR10, HAVCR2, KLRG1, IL7R, CD4, CXCR3, CD40LG, CD101, CD200, TNFRSF4, CD27, LAG3, CXCR6, CCR6, CCR7, CXCR5, CXCR4, ITGAE, ICOS, CD38, CTLA4, SELL, FAS, B3GAT1, CD8A, CCR4

Column: media-12.xlsx-CITE-Seq_Organoids-Epitope
Genes (23): CCR7, ICOS, CD19, CTLA4, CCR6, CD38, CD40LG, ITGA1, CD69, CCR4, TNFRSF9, CXCR6, CD83, CD101, CD8A, CD27, TNFRSF4, CXCR4, CXCR5, CXCR3, ITGAE, CD4, B3GAT1

Column: media-12.xlsx-CITE-Seq_BEAM-Epitope
Genes (24): IL7R, B3GAT1, SELL, FAS, KLRB1, CD40LG, CXCR3, ITGA1, CD101, TNFRSF9, CXCR6, CD38, CD69, CXCR4, ITGAE, CD27, HAVCR2, CCR7, CCR10, CTLA4, CXCR5, CCR6, CD160, CCR4

Column: media-13.xlsx-Table_S3-Unnamed_1
Genes (45): RPS27A, RPS14, TLE5, IL7R, RPL39, RPL11, MAL, RPL34, SATB1, RPS3A, FLT3LG, LEF1, MGAT4A, LDHB, RPS29, TXNIP, RPS12, UBALD2, NOSIP, ETS1, RPS13, TMSB10, LUC7L3, CD4, SAMHD1, CAMK4, CCR7, TPT1, KLF2, PRMT2, FOXP1, ABLIM1, KLF3, RPS23, PIK3IP1, RASGRP2, RPL30, RPS27, ADD3, RCAN3, TRABD2A, SELL, RIPOR2, RPS15A, RPL32

Column: media-13.xlsx-Table_S3-Unnamed_2
Genes (44): RPS13, RPL18A, RPS12, RPL34, KLRK1, NUCB2, SELL, RPS27A, FLT3LG, RPS18, RPLP0, TPT1, CD8A, PRMT2, RPS19, RPL10, TRABD2A, RPS28, RPL30, RPL13, RPS23, CD8B, RPL32, RPS8, RPL19, RASGRP2, RPS3, TXNIP, NELL2, NOSIP, FTL, RPS6, RPS14, RPS15A, RPL39, MT-ND3, AIF1, TMSB10, CTSW, RPS3A, ACTN1, MGAT4A, LEF1, NME2

Column: media-13.xlsx-Table_S3-Unnamed_3
Genes (45): RPL34, TLE5, RPLP0, RPS3, RPS18, RPS13, RPS3A, TPT1, RPS6, LEF1, LDHB, MAL, RPS12, CD4, C12orf57, RPL18A, RPS29, EEF1A1, SELL, NOSIP, RPL28, RPS28, RPL10, RPL30, FLT3LG, UBALD2, RPL11, RPS23, RASGRP2, RPL39, RPL41, MGAT4A, RPS19, RPS15A, RPS8, RPL19, RPS14, KLF2, FTL, PRMT2, RPS27A, RPS27, RPL13, RPL32, TMSB10

Column: media-13.xlsx-Table_S3-Unnamed_4
Genes (50): CTSB, KLRB1, KLF6, ID2, LIMS1, GLCCI1, COTL1, GIMAP5, ACTG1, JAK3, ZFP36, CD4, ITM2A, SOCS1, PIM2, PTGER4, EVI2B, CITED2, FYN, PASK, GPR183, CD40LG, CMTM7, FYB1, IFITM1, RESF1, CD2, MAF, ACTB, LAT, STK17A, FXYD5, TLK1, DDIT4, FOS, IFI16, ICOS, ZFP36L1, GIMAP7, PPP1R15A, DUSP1, IL6R, TRIB2, DENND2D, CD28, ALOX5AP, TPR, TUBA4A, PHACTR2, GIMAP4

Column: media-13.xlsx-Table_S3-Unnamed_5
Genes (51): JUN, ZFP36, TUBA1A, GADD45B, CD40LG, CD4, KLF6, IER2, DUSP1, JUNB, JUND, GIMAP4, ELF1, FYB1, TSC22D3, CXCR4, IER5, GLCCI1, PPP1R15A, BTG1, BRD2, GIMAP7, EVI2B, FOSB, GPR183, CD69, CITED2, TUBA4A, ID2, ZFP36L1, CCNH, YPEL5, RESF1, PASK, STK17A, CMTM7, TSPYL2, GATA3, BTG2, GIMAP5, SLC2A3, SRSF7, NFKBIA, SOCS1, FOS, IDS, ZFP36L2, CSRNP1, DDIT4, SOCS3, DNAJB1

Column: media-13.xlsx-Table_S3-Unnamed_6
Genes (51): CD69, BIRC3, ITGA4, TSC22D3, S100A4, SELL, RIPOR2, TAGAP, CRIP1, TMSB10, TRAT1, AQP3, IL10RA, KLF2, TNFAIP3, IFITM2, ITGB7, EMP3, PLP2, SIT1, ANXA1, VIM, TNFRSF25, CNN2, TTC39C, GPR183, AHNAK, LIME1, GSTK1, OPTN, IL7R, INPP4B, CD4, SAMHD1, MYL12A, ITGB1, FLNA, FXYD5, SELPLG, LTB, S1PR1, TAGLN2, DOK2, S100A6, SLC2A3, S100A10, LCP1, LDHA, S100A11, MYH9, LDHB

Column: media-13.xlsx-Table_S3-Unnamed_7
Genes (45): ZFP36, GIMAP5, CD69, FOSB, FOS, H4C3, SRSF7, CCNH, FXYD5, JUN, CD4, DENND2D, DNAJB1, GIMAP1, TUBA1A, IFITM1, ACTG1, ZFP36L1, PASK, ID2, KLF6, ZFP36L2, DUSP1, DDIT4, TUBA4A, IL7R, GIMAP4, KLRB1, BTG1, CD40LG, CITED2, GIMAP7, EVI2B, CXCR4, FYB1, IER2, STK17A, PPP1R15A, RPLP1, JUNB, TSC22D3, GPR183, JUND, IDS, NFKBIA

Column: media-13.xlsx-Table_S3-Unnamed_8
Genes (44): NUCB2, TPT1, LEF1, ITGA1, RPS23, RPS6, KLRK1, ABLIM1, ACTN1, MT-ND2, FTL, CD55, FOXP1, TXNIP, RASGRP2, AIF1, CD8B, ATF7IP2, RPS18, NELL2, FLT3LG, MT-ND3, UBALD2, RPL32, CTSW, RCAN3, TRABD2A, MT-ND4, NOSIP, SATB1, RPL13, RPS3A, RIPOR2, KLF2, PDE3B, CD8A, RPS13, TGFBR2, RPS19, MGAT4A, RPS12, PRMT2, MT-CO2, MT-ND4L

Column: media-13.xlsx-Table_S3-Unnamed_9
Genes (48): PRMT2, CAMK4, RPL34, GIMAP7, JAK3, GIMAP5, AAK1, TMSB10, RGCC, CD7, LEF1, SLFN5, BCL11B, C1orf162, CXCR4, RPS13, DENND2D, ATM, CD4, TRABD2A, SIT1, ARMH1, RPS3A, NOSIP, ACTN1, ABLIM1, GIMAP4, TUBA4A, PDE7A, CNN2, ACTG1, IL16, SELL, SATB1, RPS12, LDHB, TCF7, TGFBR2, IFITM2, IKZF1, TPT1, RPS23, RPS27A, CCR7, RIPOR2, GIMAP1, OXNAD1, RASGRP2

Column: media-13.xlsx-Table_S3-Unnamed_10
Genes (51): TGFB1, CRIP1, TAGLN2, CRIP2, ANXA5, IER5, ANXA1, MYO1G, LRRFIP1, GATA3, MYL12A, KLF2, S100A4, SH3BP5, ANXA2, IL32, AQP3, OPTN, S100A10, ITGB1, TLE5, TMSB10, IL10RA, TTC39C, LGALS1, FLT3LG, FLNA, CAPN2, CD52, VIM, ITGB7, SH3BGRL3, LTB, PLP2, GSTK1, IL7R, S100A6, FXYD5, PIM3, CDKN2D, IFITM2, CD4, LY6E, TIMP1, CD99, NME2, S100A11, CAST, EMP3, AHNAK, IFITM3

Column: media-13.xlsx-Table_S3-Unnamed_11
Genes (47): RPL18A, GSTK1, RPS18, CRIP1, RPL13, LTB, RPS29, ITGA4, UBALD2, RPL32, PIK3R1, TMSB10, RIPOR2, TPT1, NOSIP, RPS14, LDHB, TAGLN2, MGAT4A, RPS6, RPS15A, RPL34, MAL, EEF1A1, CD4, PLP2, EMP3, RPS27, S100A10, RASGRP2, ANXA1, RPS8, PIM1, SAMHD1, FLT3LG, TXNIP, RCAN3, HMGB2, VIM, IL7R, KLF3, TLE5, RPL30, S100A6, RPL39, RPL11, RPS12

Column: media-13.xlsx-Table_S3-Unnamed_12
Genes (47): RGCC, IFITM3, TOB1, CD7, ACTN1, CD8B, CNN2, LEF1, CD101, CD8A, CD55, OXNAD1, PRMT2, TRABD2A, TGFBR2, ATM, CCR7, FLT3LG, NME2, PDE3B, HCST, AIF1, TMSB10, GZMM, CTSW, BACH2, RASGRP2, MT-ND4L, CD248, NELL2, PECAM1, SELL, MT-ND4, NOSIP, CD96, ABLIM1, ANTKMT, PLAC8, KLRK1, ANXA2R, ARMH1, NUCB2, MT-ATP6, LDHB, SATB1, THEMIS, MT-CO2

Column: media-13.xlsx-Table_S3-Unnamed_13
Genes (48): RPS8, CNN2, RPL30, RPS14, RPL32, ACTG1, RPS3, RPS12, RPS6, RPS15A, RGCC, ACTN1, RPL11, C1orf162, CD7, RASGRP2, LDHB, CD4, FLT3LG, TSC22D3, SELL, GIMAP1, RPL10, LIME1, ABLIM1, CCR7, RPS27A, TRABD2A, RPL34, KLF2, DDIT4, IFITM2, MYL12A, TUBA4A, ACTB, NOSIP, TMSB10, EEF1A1, EMP3, RPS23, RPL19, RPS13, TPT1, SIT1, LEF1, RPL18A, RPS3A, DENND2D

Column: media-13.xlsx-Table_S3-Unnamed_14
Genes (49): GZMK, PLAAT4, KLRG1, CCL5, NKG7, CTSC, CD96, GZMA, NFATC2, CCL4, APOBEC3G, KLRK1, IL2RB, ITM2C, ZFP36, PLEK, CMC1, CLEC2B, CST7, EOMES, ITGAE, MBP, STK17A, AHNAK, SH2D1A, PIP4K2A, HLA-DPA1, ADGRE5, CD99, CD74, CXCR3, CTSW, CD8A, HCST, IER2, APMAP, HLA-DPB1, PTPN6, PRF1, CD81, GADD45B, CD8B, CYBA, HLA-DRB1, DUSP2, GZMM, CD63, CLIC1, CLDND1

Column: media-13.xlsx-Table_S3-Unnamed_15
Genes (47): ICOS, MAF, CARD16, PBXIP1, KLF6, RORA, SAT1, SNX6, IKZF3, IL2RB, GPR183, SPOCK2, DNPH1, TBC1D4, DUSP1, IL6R, IGFLR1, ALOX5AP, DDIT4, TNFRSF1B, GBP5, CTLA4, GLCCI1, TRIB2, BATF, IL32, CTSA, CD4, ZBTB38, DYNLL1, CTSC, PHTF2, KLRB1, GIMAP5, CKLF, SLAMF1, SOCS3, ANKRD12, LIMS1, RGS1, CD2, ZNRF1, LAG3, RABGAP1L, SRGN, CTSB, PIM2

Column: media-13.xlsx-Table_S3-Unnamed_16
Genes (49): HLA-DPB1, HCST, KLRD1, MYO1G, ITGB2, C12orf75, LGALS1, HLA-DPA1, ADGRG1, CD8B, TGFB1, MYO1F, GZMB, DUSP2, APOBEC3G, PRF1, FGFBP2, EFHD2, TPST2, PLEK, TBX21, NKG7, KLRG1, GZMA, AHNAK, CYBA, APMAP, CD63, CRIP1, S100A6, MATK, ZEB2, S100A4, CD99, KLRK1, GZMH, CST7, FLNA, GNLY, ANXA1, CD8A, GZMM, SH3BGRL3, LITAF, LY6E, CCL5, EMP3, CTSW, ANXA2

Column: media-13.xlsx-Table_S3-Unnamed_17
Genes (44): RPS15A, CAMK4, NOSIP, RPL30, RIPOR2, RPS12, SELL, SATB1, MAL, RPL19, RPL39, MGAT4A, RPS23, TMSB10, RPS18, RPS28, RPS27, CD4, FOXP1, RPS6, RPL18A, LDHB, RPL32, RPL34, RPS14, RPS3A, RPL11, TPT1, TXNIP, FLT3LG, KLF3, RPS27A, LEF1, UBALD2, RCAN3, TRABD2A, SAMHD1, PIK3IP1, RPS13, RPS29, RASGRP2, KLF2, TLE5, PIM1

Column: media-13.xlsx-Table_S3-Unnamed_18
Genes (47): YPEL3, RAP1A, SH3KBP1, ZFP36L1, TIGIT, DHRS7, CD2, FXYD5, NR3C1, IKZF3, PPP2R5C, CD4, TOX, LAT, ALOX5AP, SRGN, PTPRCAP, ACTB, SIRPG, ITM2A, PASK, RESF1, STK17A, MAF, CSK, IL16, GLCCI1, CTSB, LIMS1, DYNLL1, IL6R, SASH3, PDCD1, NDUFB2, GAPDH, FYN, RNF19A, TOX2, CTSA, H2AZ1, CITED2, CORO1B, PPP1CC, FYB1, COTL1, PHACTR2, CD40LG

Column: media-13.xlsx-Table_S3-Unnamed_19
Genes (49): ERN1, SH3BGRL3, HOPX, CD8A, KLRB1, CEBPD, RORA, NKG7, FLNA, BHLHE40, NFKBIA, CCL5, ID2, HCST, LYAR, ARL4C, ANXA1, LITAF, TGFB1, GZMM, MT2A, MYO1F, GADD45B, APMAP, S100A6, CST7, EMP3, IRF1, SYNE2, IL7R, KLRK1, FKBP11, CD81, NCR3, MATK, IER5, DUSP2, PLEK, S100A4, CTSW, GZMA, GZMK, AHNAK, KLF3, EFHD2, KLRG1, PRF1, GBP5, NR4A2

Column: media-13.xlsx-Table_S3-Unnamed_20
Genes (48): IL21, IGFBP4, RTP5, PVALB, TRIM8, SH2D1A, BCL6, PTPN11, ASCL2, NR3C1, SLC9A9, FAM43A, CD82, SCGB3A1, RAB27A, TOX2, FKBP5, POU3F1, TIGIT, SH3TC1, ITM2A, CEBPA, GADD45G, SMCO4, CXCR5, CORO1B, PDCD1, STK39, IKZF3, NDUFB2, POU2AF1, CD69, CH25H, CD4, CD79A, CXXC5, COTL1, GNG4, SRGN, VOPP1, TOX, FBLN7, ICA1, FAM110A, MAF, H2AZ1, ID3, CHI3L2

Column: media-13.xlsx-Table_S3-Unnamed_21
Genes (48): SELL, KLF2, RASGRP2, C1orf162, RIPOR2, TUBA4A, CCNH, SPTBN1, ACTN1, PTGER4, BACH2, JAK3, OXNAD1, STK17B, FOSB, GIMAP1, CAMK4, PDE7A, RCAN3, DENND2D, NOSIP, TRABD2A, SATB1, ATM, TSC22D3, FLT3LG, PPP1R15A, SLC2A3, CCR7, SORL1, SIT1, PLAC8, LEF1, RGCC, ITGA6, CD4, IKZF1, AAK1, BTG1, TNFAIP3, CHMP7, ABLIM1, ZC3HAV1, MAML2, PDE3B, FOXP1, BCL11B, LDHB

Column: media-13.xlsx-Table_S3-Unnamed_22
Genes (51): PDCD1, FABP5, LIMS1, RAP1A, SRGN, CD69, PTPN11, BBLN, TBC1D4, ICA1, TOX, ARID5B, SOD1, IGFBP4, BATF, ARMH1, ITM2A, SNX9, GADD45G, CD4, GAPDH, MAGEH1, IL21, PPP1CC, ODC1, FBLN7, PTPN7, PGAM1, GBP2, ZFP36L1, TSPAN5, CBLB, RELB, CTLA4, CD59, RILPL2, MAF, RNF19A, CD82, ICOS, TNFRSF4, PKM, CCND2, LAG3, LBH, HIF1A, NFATC1, PTMS, VSIR, TIGIT, CD200

Column: media-13.xlsx-Table_S3-Unnamed_23
Genes (50): IL6ST, FAM43A, TRIB2, PDCD1, DHRS7, SLC9A9, ST8SIA1, TOX, TIGIT, CD69, CXCR5, GADD45G, PHACTR2, ALOX5AP, RESF1, CD4, TRIM8, ZNRF1, PPP2R5C, CHI3L2, CTSA, SRGN, GLCCI1, GAPDH, LAT, DUSP6, SMCO4, ICA1, ID3, MAF, PPP1CC, AKAP13, STK39, PASK, IGFBP4, LIMS1, H2AZ1, TOX2, ICOS, SH2D1A, CORO1B, ITM2A, IL6R, CD40LG, TBC1D4, RNF19A, COTL1, CTSB, FKBP5, IKZF3

Column: media-13.xlsx-Table_S3-Unnamed_24
Genes (49): ITGB7, CLIC1, DUSP2, LITAF, CRIP1, NUCB2, ZFP36, LYAR, CAST, IER2, CD8B, CYBA, ZNF683, IRF1, PIK3R1, IL10RA, CCL5, CST7, IFITM2, MBP, LY6E, CD63, KLRK1, AHNAK, CD7, TAGLN2, ADGRE5, ANXA1, TPST2, S100A6, S100A4, IFITM3, NKG7, CD99, HCST, KLF2, ZFP36L2, EMP3, ANTKMT, GADD45B, S100A10, CXCR3, ARL4C, MATK, TGFB1, EZR, FLNA, CTSW, CD8A

Column: media-13.xlsx-Table_S3-Unnamed_25
Genes (49): SLC38A1, IL6ST, FUS, ATM, SYNE2, CD4, CAMK4, MACF1, ARID1B, DDX3X, PTPRC, DGKA, KMT2A, TNFAIP3, CCNL1, CHD2, OGA, AAK1, ANKRD44, CELF2, OGT, SSH2, TNRC6B, FOXP1, DDX17, NKTR, SMCHD1, GLS, TGFBR2, PRKCH, AKAP13, IKZF1, MBNL1, ARIH1, LNPEP, RSRP1, ANKRD12, USP15, FOSB, DOCK8, BCL11B, UTRN, TC2N, ASH1L, EML4, VPS13C, MYCBP2, RNF213, ANKRD11

Column: media-13.xlsx-Table_S3-Unnamed_26
Genes (48): SH3BGRL3, S100A6, MT-CYB, NME2, TLE5, JUNB, AHNAK, H3-3B, H1-4, CD8A, TGFB1, MT-ATP8, ARL4C, RIPOR2, IER2, LITAF, IRF1, S100A10, ZFP36L2, CTSW, TNFAIP3, FLNA, DUSP2, CXCR4, CD99, HCST, DNAJB1, ITGA4, GADD45B, FTL, S100A4, MT-CO2, ZFP36, NFKBIA, BTG2, TAGLN2, KLF2, ANXA1, PIK3R1, EMP3, KLRK1, EZR, LY6E, NUCB2, TXNIP, CCL5, CD8B, MT-ND2

Column: media-13.xlsx-Table_S3-Unnamed_27
Genes (49): SH2D1A, ZNRF1, GLCCI1, LIMS1, MAF, ALOX5AP, RNF19A, CD4, PHACTR2, TIGIT, FAM110A, FBLN7, CXCR5, PDCD1, GAPDH, SLC9A9, CORO1B, IKZF3, ICOS, NDUFB2, ITM2A, DHRS7, GADD45G, PVALB, CD69, H2AZ1, GNG4, ID3, COTL1, LAT, SMCO4, SCGB3A1, PPP1CC, CD82, TRIM8, CD40LG, CTSB, IGFBP4, TOX2, SRGN, MAGEH1, CHI3L2, FKBP5, CXXC5, POU2AF1, TOX, PASK, FAM43A, NR3C1

Column: media-13.xlsx-Table_S3-Unnamed_28
Genes (51): CLIC1, SAMHD1, IER2, DOK2, KLF6, CD74, PRDX1, PLP2, TLE5, ITGB1, PBXIP1, AQP3, SAT1, FOXP3, SMCHD1, JUN, USP15, S100A6, CARD16, SLFN5, IL32, TPR, EMP3, CRIP1, S100A10, S100A4, VIM, SELL, TAGLN2, TIGIT, TSC22D3, SELPLG, IL10RA, TGFB1, SH3BGRL3, GBP5, FLNA, ARID5B, DUSP1, TTC39C, RGS1, ISG20, GADD45B, GSTK1, KLF2, CD4, SYNE2, BIRC3, AHNAK, TNFRSF1B, S100A11

Column: media-13.xlsx-Table_S3-Unnamed_29
Genes (40): ETS1, H1-4, ABLIM1, RPS8, RPS23, MT-ND6, RPL11, RPLP0, KLF2, RPS13, IL7R, LITAF, RPL39, BCL11B, PIK3IP1, FOXP1, RPL32, RPL30, NOSIP, CAMK4, TXNIP, BCLAF1, UBALD2, SMCHD1, CD4, MT-ND5, MAL, H1-10, TGFB1, LEF1, TLE5, TPT1, CELF2, EPB41, SELL, RIPOR2, RPS12, ZC3HAV1, BTG2, PRMT2

Column: media-13.xlsx-Table_S3-Unnamed_30
Genes (50): TGFB1, RPL18A, TLE5, RPS28, RPS18, TAGLN2, RPL32, RPL28, PLP2, RNASET2, RPS3, LY6E, FXYD5, RPL11, AHNAK, RPL30, RPS8, VIM, RPL41, LIME1, EMP3, ANXA1, SH3BGRL3, RPS29, S100A4, RPS19, CD52, GSTK1, TMSB10, S100A10, FLNA, S100A6, CRIP1, RPS12, TPT1, RPS14, RPL10, RPL39, AQP3, KLF2, UBALD2, MAL, NME2, FLT3LG, LTB, CD99, RPLP0, CD4, RPL13, FTL

Column: media-13.xlsx-Table_S3-Unnamed_31
Genes (50): RNF213, CCR7, MT-CO1, SLFN5, LCP1, MT-CO3, FUS, CD2, RSRP1, SMCHD1, SELL, DDX17, H2AZ1, AKAP13, CD69, DDX24, ATM, EML4, CD4, FOSB, ANKRD44, RESF1, ANKRD12, SH3KBP1, TC2N, MBNL1, BCL11B, CLEC2D, STK17A, MYCBP2, CELF2, ABLIM1, DGKA, GIMAP4, GIMAP7, MT-ND5, MT-CO2, RBM39, MT-ND4L, GIMAP5, EPB41, SFPQ, SLC38A1, PTPRC, CAMK4, MT-ND6, KMT2A, MT-CYB, IKZF1, STK17B

Column: media-13.xlsx-Table_S3-Unnamed_32
Genes (48): BATF, CARD16, FURIN, CD4, CMTM6, HES4, LAG3, SLA, SLAMF1, PTMS, PRDM1, SNX9, PIM2, TNFRSF1B, UCP2, GBP2, ADTRP, PHTF2, TBC1D4, PTPN7, S100A4, SPOCK2, GPR25, ICOS, CTLA4, MAF, RORA, PBXIP1, ABI3, CKLF, ZNRF1, TYMP, CD2, CD59, GBP5, IL2RB, CXCR6, IL2RA, KLRB1, FOXP3, SH2D2A, RGS1, SRGN, TNFRSF4, TNFRSF18, CTSC, DNPH1, LGMN

Column: media-13.xlsx-Table_S3-Unnamed_33
Genes (51): CD4, GIMAP7, TNFRSF25, BTG1, YWHAH, CKLF, AHNAK, S100A4, IER2, ZFP36, VIM, IDS, CLIC1, GLIPR1, DUSP1, IL7R, AQP3, TSC22D3, DDIT4, KLF6, RPLP1, PPP1R15A, TTC39C, CITED2, RORA, ZFP36L1, JUND, ID2, PLP2, JUN, GPR183, ANXA1, TNFRSF4, CD2, RGS1, TNFAIP3, CRIP1, ALOX5AP, PBXIP1, PTGER4, NFKBIA, CD69, FOS, CD40LG, S100A11, GIMAP5, KLRB1, IER5, FOSB, CD96, INTS6

Column: media-13.xlsx-Table_S3-Unnamed_34
Genes (48): IL21, SAT1, CKLF, ASCL2, BATF, CXCR5, FAM43A, TIGIT, PKM, CH25H, LGALS3, CEBPA, TNFRSF1B, BBLN, ISG20, CD4, CEP128, UCP2, SRGN, TNFRSF4, ICA1, PDCD1, TYMP, TNFRSF18, ODC1, ASB2, TBC1D4, RAB27A, CSTB, MAF, IKZF3, TOX2, DUSP6, POU3F1, CTSA, SH3TC1, RGS1, CTLA4, SMCO4, PIM2, NAP1L4, PRDM1, CORO1B, TENT5C, LGMN, CD59, TRIB1, LAG3

Column: media-13.xlsx-Table_S3-Unnamed_35
Genes (48): DDX21, RGCC, HSPA8, STAT1, SESN3, NME2, MSL3, GIMAP4, CD6, PTGER4, ID2, PGAM1, CCR7, HIF1A, CLEC2D, GIMAP5, IL27RA, GAPDH, CD28, PLAC8, HSPD1, GBP2, ACTB, TUBB, HSP90AB1, TPI1, TUBA1B, PKM, IL16, RPS8, RPS6, SATB1, RPLP0, PTPN7, DENND2D, CCND2, NFATC1, FBLN7, ARMH1, LDHA, SNX9, CD27, CTLA4, PTPN6, CD7, ENO1, CHI3L2, ACTG1

Column: media-13.xlsx-Table_S3-Unnamed_36
Genes (44): RPS6, CD8A, CD7, RPL19, MT-ND4, RPL13, TUBA1A, RPS19, FOS, MT-ND4L, CXCR4, TMSB10, NOSIP, HCST, PPP1R15A, H4C3, MT-ND3, JUNB, ABLIM1, RASGRP2, CCR7, RPL32, JUN, KLF2, ACTN1, IER2, GADD45B, JUND, MT-ATP8, TSC22D3, LEF1, DNAJB1, KLRK1, FOSB, RPS3A, RPS12, RPS13, RGCC, CTSW, CD8B, RPS23, RPL18A, GZMM, NUCB2

Column: media-13.xlsx-Table_S3-Unnamed_37
Genes (48): ACTR3, INPP4B, S100A11, SIT1, SLC38A1, LNPEP, SELL, GIMAP1, ACTB, IL16, GSTK1, HSPA1B, CD96, IKZF1, CD4, CAMK4, PDE7A, TC2N, GIMAP7, DDX17, JAK3, IL7R, MBNL1, CCR7, IFITM2, TUBB, MYL12A, LCP1, ATM, SH3KBP1, ANKRD44, OXNAD1, DENND2D, GIMAP4, FYB1, GIMAP5, LDHB, FUS, ACTG1, TUBA4A, DOCK8, FXYD5, DGKA, EVI2B, MBP, AAK1, HSP90AA1, TNFAIP8

Column: media-13.xlsx-Table_S3-Unnamed_38
Genes (49): SLC38A1, TSPYL2, PPP2R5C, DDX3X, SSH2, NKTR, MBNL1, IKZF1, LNPEP, ANKRD12, SYNE2, AKAP13, FYN, RESF1, DGKA, PPP1R15A, MT-CO1, ANKRD44, EML4, MACF1, TNFAIP3, CELF2, SLC2A3, DDX17, KMT2A, FUS, RBM39, AAK1, MT-ND6, CCNL1, CCNH, GLS, KLF6, TNRC6B, FOSB, RNF213, PTPRC, CD4, FOS, RSRP1, IL6ST, JAK3, ATM, BCL11B, IKZF3, CD69, MYCBP2, MCL1, TC2N

Column: media-13.xlsx-Table_S3-Unnamed_39
Genes (49): CD200, CEBPA, BATF, IL21, STX11, NFATC1, PPP1CC, TNFRSF18, TNFRSF4, GNG4, TOX2, RILPL2, ELAPOR1, ID3, BTLA, TSPAN5, CORO1B, SOD1, GBP2, CD82, SMCO4, POU3F1, ODC1, TOX, CXCR5, CTLA4, MAGEH1, POU2AF1, HIF1A, FAM43A, FABP5, TBC1D4, PKM, ICA1, TIGIT, BCL6, RAB11FIP1, PRNP, ASCL2, CXXC5, CD4, CD79A, PDCD1, CD59, SRGN, ITM2A, PGAM1, PTPN11, CD69

Column: media-13.xlsx-Table_S3-Unnamed_40
Genes (49): MCL1, DDX17, UTRN, DOCK8, PRKCH, RSRP1, CBLB, GZMK, NKTR, FYN, SLC38A1, MBNL1, CELF2, AKAP13, PIP4K2A, RESF1, KLRG1, LNPEP, IKZF3, TLN1, CCL5, PPP2R5C, LCP1, TC2N, FOSB, FLNA, ATM, SLFN5, AHNAK, SYNE2, CD96, SYNE1, ANKRD44, PTPRC, IQGAP1, ITGAL, RNF213, MBP, NFATC2, AKNA, NKG7, SMCHD1, IRF1, MACF1, KMT2A, GLS, WNK1, CD8A, DUSP2

Column: media-13.xlsx-Table_S3-Unnamed_41
Genes (49): HLA-DPA1, ACTG1, RAB27A, ENO1, HLA-DRB1, TIGIT, HLA-DRA, TPP1, SYNE2, PECAM1, CST7, S100A6, PIP4K2A, CD81, FABP5, GPR183, ISG20, SPN, CAST, GZMA, COTL1, AHNAK, FCMR, NUCB2, EZR, ARHGAP25, HLA-DRB5, DENND2D, SRGN, FLNA, LGALS3, CLIC1, CD74, CD99, CD27, SH2D1A, ANXA2, SPTBN1, CHI3L2, GZMK, HLA-DPB1, EOMES, DNAJC1, MT2A, LYST, HLA-DMA, S100A10, LRBA, CLDND1

Column: media-13.xlsx-Table_S3-Unnamed_42
Genes (45): RPL34, RPL18A, SMCHD1, RPS13, NME2, RPS6, RPS15A, RPL32, CAMK4, RPL10, RPL19, UBALD2, RPS3A, RPS18, LEF1, RPS12, IKZF1, RPL41, TLE5, FTL, RPS23, RPS28, RPL11, RPS19, FLT3LG, RPS3, RPLP0, PIK3IP1, TPT1, RPS14, RPS27, RPS29, FAM107B, ZC3HAV1, KLF2, NOSIP, C12orf57, H1-10, RPLP1, RPL13, RPL28, RPL39, RPS27A, RPL30, RPS8

Column: media-13.xlsx-Table_S3-Unnamed_43
Genes (50): PIK3R1, TNFAIP3, HLA-C, GZMK, TGFB1, GZMH, KLF3, MAP3K8, CST7, S100A6, RUNX3, CXCR4, MT2A, HLA-DPB1, HLA-B, HMGB2, GZMM, REL, CD99, ARL4C, YPEL5, NKG7, AHNAK, EZR, H3-3B, HLA-DPA1, P2RY8, HERPUD1, LITAF, CD8A, ADGRE5, H1-4, HSPA5, HSP90AA1, UBC, KLF2, GZMA, CCL5, FLNA, CTSW, RNF125, NR4A2, IRF1, MT-ND6, PPP2R5C, DUSP2, CD74, S100A4, CMC1, HLA-DRB5

Column: media-13.xlsx-Table_S3-Unnamed_44
Genes (50): PTPRCAP, MT-ND5, H2AZ1, LDHB, RPL30, CD3D, ACTB, MT-CO1, RPS28, RAP1A, HSP90B1, PFN1, IFITM1, IFITM2, CD99, RPS12, CSTB, MT-ND3, STK17A, CD53, HCST, RPL34, GIMAP7, MT-CYB, MYL12A, RPL39, RPS27A, SH3BGRL3, RPL10, EMP3, MT-CO3, MT-ATP6, RPL28, BCL11B, HMGB1, NDUFB2, CLIC1, MT-ND6, MT-ND4L, H4C3, FXYD5, MT-CO2, RPS8, MT-ND2, RPS13, TMSB10, GNG5, MT-ND4, NOSIP, SELL

Column: media-13.xlsx-Table_S3-Unnamed_45
Genes (51): KLF3, RORA, CDKN2D, TENT5C, PRNP, GATA3, ITGB1, NFKBIA, BHLHE40, ANXA2, CXCR4, S100A6, HERPUD1, AHNAK, BCL3, FLNA, WHAMM, RNF125, ANXA1, ZFP36, EMP3, PDE4D, PIM3, DUSP5, IRF2BP2, PLP2, NR4A2, TXNIP, RELB, NINJ1, LGALS1, IER5, PIK3R1, TNFAIP3, TGFB1, PRDM1, MT2A, FKBP11, TIMP1, S100A10, TOB1, TAGLN2, VIM, CAST, CRIP1, LTB, FXYD5, CD4, S100A4, KLRB1, DDX21

Column: media-13.xlsx-Table_S3-Unnamed_46
Genes (51): TPI1, TUBA1B, MYL6, ACTR3, GNG5, HSP90B1, NDUFB2, ISG20, PKM, CORO1B, LDHA, H2AZ1, HSPA8, CD74, HSP90AA1, DYNLL1, UCP2, CLIC1, COTL1, BBLN, ACTB, SRGN, RPLP1, GAPDH, RPLP0, RPL28, PPP1CC, HMGB1, S100A10, ENO1, ACTG1, HSPA5, CD4, PFN1, CD81, ARPC1B, CRIP1, NME2, H4C3, FAM107B, RAC2, TUBB, TMSB4X, CSTB, PARP1, PGAM1, EZR, ITM2A, LCP1, SH3BGRL3, PRDX1

Column: media-13.xlsx-Table_S3-Unnamed_47
Genes (47): CST7, KLRB1, ZBTB16, PARP8, EOMES, LYAR, ANXA1, CD96, KLRK1, SLC4A10, CTSW, GZMA, CD8A, GZMK, KLRG1, FKBP11, SAMD3, RORA, NCR3, MYO1F, GPR65, HOPX, TC2N, ERN1, IL7R, CEBPD, ZBTB20, HSPA1A, PLCB1, CCL5, HSPA1B, PIP4K2A, SYTL2, APOBEC3G, JAML, DNAJC1, STAT4, MATK, PHACTR2, CXCR6, ARHGAP26, STOM, AOAH, PRF1, CBLB, GBP5, NKG7
